Paper: PMC7982469
Gene lists read by software from the paper's tables and supplementary files (Rummagene). Names were converted to human gene symbols, whatever the organism studied; row order is not kept.

Column: fvets-08-641553.nxml--Protein_abbreviation
Caption: embryos were found (using bioinformatics software) significantly altered in comparison with the control group (**Table 4**)  The list of differentially expressed proteins of splenic CD4+ T cells between mice after the transfer of TNFα-treated embryos in comparison to mice after the transfer of biologically competent embryos (Student's t-test p ≤ 0.05)HSP70LSP1TPM3IL24GDIR2PRDX2ATP5HSEMA7A
Genes (7): TPM3, LSP1, ATP5PD, PRDX2, SEMA7A, HSPA1A, IL24
